Paper: PMC12298989
Gene lists read by software from the paper's tables and supplementary files (Rummagene). Names were converted to human gene symbols, whatever the organism studied; row order is not kept.

Column: tomography-11-00079.nxml-Table_1-Levels
Genes (5): C5, C4A, C3, C7, C6
